Source: Rummagene, which extracts columns of genes from supplementary tables. Genes are given as human symbols even where the study used another organism, and not in the table's order.

Genes (8): RNF2, CD34, CCR5, DYRK1A, DNMT1, EMX1, IL1B, HBG1
Column: 41421_2018_69_MOESM4_ESM.xlsx-Spacer-Gene
Caption: Supplementary Table S3

Paper: PMC6255809
